Paper: PMC12404022
Source: Rummagene, which extracts columns of genes from supplementary tables. Genes are given as human symbols even where the study used another organism, and not in the table's order.

Column: mmr-32-05-13660.nxml-Table_III-Gene
Genes (7): BRCA2, BRIP1, PALB2, RAD51, RAD51C, RFWD3, XRCC2

Column: mmr-32-05-13660.nxml-Table_IV-Gene
Genes (13): BRCA1, BRCA2, BRIP1, FANCA, FANCC, FANCD2, FANCE, FANCI, PALB2, RAD51, RAD51C, RFWD3, XRCC2

Column: mmr-32-05-13660.nxml-Table_IV-Alias
Genes (9): BRCA1, BRCA2, FANCC, FANCD2, FANCI, RAD51, RAD51C, RFWD3, XRCC2
